Gene lists read by software from the paper's tables and supplementary files (Rummagene). Names were converted to human gene symbols, whatever the organism studied; row order is not kept.

Genes (1002): ABCA1, ABCC4, ACAA2, ACADM, ACSL3, ACTB, ACTG1, ADAM10, ADAR, ADD3, AFF4, AGGF1, AGL, AGPAT1, AGPAT2, AGRN, AGTRAP, AHNAK, AIDA, AK2, AK4, AKAP12, AKR1A1, ALCAM, ALDH16A1, ALDH1A1, ALDH2, ALPL, AMOT, AMOTL1, ANAPC16, ANGPT1, ANKRD12, ANLN, ANPEP, ANXA3, ANXA6, AP1S2, AP2B1, APC, APELA, APIP, APLP2, APOA1, APOA2, APOA4, APOB, APOC1, APOC3, APOE, APPL1, AQP3, ARFGEF1, ARHGAP12, ARHGAP21, ARHGAP29, ARHGAP5, ARID2, ARL2BP, ARL3, ARL4D, ARL6IP4, ARL8A, ARMC1, ARSL, ASH2L, ASPH, ASPM, ASRGL1, ATE1, ATP11A, ATP11C, ATP2B1, ATP6AP2, ATRX, ATXN10, ATXN7L3B, B2M, B3GNT2, B4GALT4, BACE1, BAK1, BAMBI, BANF1, BAX, BAZ1B, BBS9, BCL2L1, BCL7C, BDP1, BEX1, BEX5, BICD1, BIN1, BIRC2, BIRC5, BIRC6, BLOC1S1, BLOC1S2, BLOC1S6, BLTP3B, BMP2, BMP2K, BMP6, BMPR2, BPNT2, BPTF, BRCA1, BRCA2, BRD3, BRDT, BTG2, C12orf75, C19orf25, C19orf33, C8orf33, CA2, CA4, CAAP1, CACHD1, CADM1, CALB1, CALD1, CALM2, CALM3, CAMK2D, CAMTA1, CAPG, CAPNS1, CASK, CBX1, CCDC117, CCDC141, CCDC167, CCDC25, CCM2, CCNG1, CCNI, CD109, CD46, CD81, CD99, CDA, CDC27, CDC42, CDC42BPB, CDH2, CDH8, CDK1, CDK16, CDK6, CDKN3, CDR2, CDX2, CEACAM6, CELA3B, CELF1, CENPA, CENPE, CENPF, CENPH, CENPU, CENPV, CEP170, CEP295, CEP350, CEP55, CEP78, CER1, CERS2, CERS4, CERS6, CFDP1, CFLAR, CGN, CHCHD10, CHD1L, CHD9, CHDH, CHI3L2, CHST3, CHST9, CIAO2B, CKAP2, CKAP2L, CKAP4, CKB, CLCN5, CLDN19, CLIC1, CLSTN1, CMBL, CMTM6, CMTM7, CNN3, COA1, COL18A1, COL27A1, COL4A1, COL4A2, COMMD7, CORO2A, COX17, COX6C, COXFA4, CPN1, CRABP2, CRIPTO, CRYBA4, CSPP1, CST1, CST3, CST4, CTBP1, CTNNAL1, CTSB, CTSE, CUBN, CUL5, CUTA, CXADR, CXCR4, CYB5B, DBI, DBN1, DCAF7, DCPH1, DCTPP1, DDAH2, DDHD1, DDX52, DEGS1, DEK, DENND10, DENND2B, DENND2C, DENR, DGAT1, DGKD, DGUOK, DHCR24, DIAPH3, DICER1, DIPK1B, DLAT, DLC1, DLGAP5, DMKN, DMXL1, DNAH14, DNAJC13, DNAJC15, DNAJC22, DNAJC25, DNMT3A, DNMT3B, DPP4, DPPA3, DSE, DST, DUSP4, DUSP6, DYNC1LI1, DYNLL1, DYNLRB1, DYNLT1, DYNLT3, EBP, ECT2, EDA, EEA1, EGFLAM, EGLN3, EHBP1, EID1, EIF1B, EIF4EBP2, EIF4G3, ELL2, EML4, EMP2, ENAH, ENC1, ENO2, ENPP1, EPB41L1, EPB41L2, EPB41L5, EPCAM, EPSTI1, ERBB4, ERF, ERGIC1, ERVH48-1, ESD, ESF1, EXOC5, EXT1, F2RL1, F3, FAM114A1, FAM151A, FAM169A, FAM177A1, FANCA, FAR1, FARP1, FASN, FBXO17, FBXO2, FBXO34, FBXO5, FCER1G, FERMT2, FEZ2, FGB, FGFR1, FGFR2, FGFR3, FGFR4, FKBP11, FLNA, FLNB, FLOT1, FLRT3, FLYWCH2, FN1, FNDC3B, FNDC4, FNIP2, FOXA2, FOXH1, FOXM1, FRAS1, FRAT2, FRMD6, FRZB, FSCN1, FST, FUNDC1, FUOM, FUS, FUT8, FXR1, FXYD4, FZD4, FZD5, FZD7, GALM, GALNT10, GALNT7, GAMT, GASK1B, GATA4, GATA6, GATM, GCNT3, GGA2, GJA1, GJB1, GLDC, GLG1, GLIPR2, GLRX, GLRX5, GLUD1, GLUL, GMFB, GNA13, GNB1, GNG2, GNPDA1, GNPNAT1, GOLGA4, GOLIM4, GOLM1, GPC3, GPC6, GPRC5B, GPRC5C, GPX2, GSN, GSTA2, GSTO1, GSTP1, GSTZ1, GTF2A2, GTF2I, GTF3C6, GTSE1, GTSF1, GYPC, H1-0, H1-10, H1-3, H1-4, H1-5, H2AZ2, H4C3, HACD1, HACD2, HADHA, HAS2, HBE1, HCFC1R1, HELZ, HERC2, HIF1A, HLTF, HMGB1, HMGB2, HMGB3, HMGCR, HMGCS1, HMGN1, HMGN2, HMGN3, HNF1B, HNF4A, HOOK3, HP1BP3, HPGD, HSBP1, HSPG2, HUWE1, IAH1, IBTK, IDH1, IER5, IGF1, IGFBP6, IHH, IL32, IL6R, IL6ST, ILRUN, INPP5F, IQGAP2, ISCA2, ISOC2, ITGA6, ITGB5, ITIH5, ITM2C, JAK1, JMJD1C, JMY, JUN, KCNJ16, KCNK6, KCTD6, KHDC1L, KHDRBS1, KHSRP, KIAA0232, KIF1B, KIF5C, KIT, KLF5, KLF6, KLHL5, KMT2A, KMT2E, KNOP1, KPNA3, KRAS, KRT19, KRTCAP3, LAMA1, LAMB1, LAMC1, LAMTOR1, LAMTOR2, LAMTOR5, LAPTM4B, LARP1, LARP6, LARP7, LASP1, LBH, LBR, LDLR, LEFTY1, LEFTY2, LGALS1, LGALS2, LGR5, LHFPL2, LIFR, LIMS1, LIN28A, LLGL2, LPGAT1, LPP, LRCH1, LRIG3, LRP2, LRP6, LSM5, LTA4H, LUZP1, LYPD6B, MACF1, MAD2L1, MAD2L2, MAEL, MAGEA11, MAGEB2, MAGED2, MAP2K4, MAP3K2, MAP4, MAP4K4, MAPK1, MARCKS, MCC, MCU, MDH1, MDK, MDM4, MED13L, MEST, METTL9, MFGE8, MFHAS1, MGST2, MICU1, MIS18A, MKKS, MLXIP, MMD, MOCS2, MORC4, MPC1, MPC2, MRPL17, MRPL18, MRPL22, MRPL41, MRPS23, MRS2, MSH2, MSH6, MSMO1, MSRB2, MT1F, MT1X, MTCH1, MTDH, MTTP, MX1, MXI1, MYADM, MYBL2, MYH10, MYH9, MYL3, MYL4, MYL6, MYO1B, MYO9A, MYOF, MYSM1, MZT2A, N4BP2, NCBP2, NCOR1, NDFIP1, NDUFA1, NDUFAB1, NDUFB6, NDUFB7, NEK2, NF1, NF2, NHERF1, NHSL3, NICOL1, NID1, NID2, NIPAL1, NIPBL, NIPSNAP1, NKTR, NLRP2, NLRP7, NME4, NODAL, NONO, NPC2, NPNT, NQO1, NQO2, NRBP1, NRGN, NSD1, NSL1, NT5C, NTS, NUCKS1, NUDT4, NUSAP1, NXN, OCLN, ORC6, OSBPL8, OTUD6A, OTX2, P3H1, P3H2, P4HA1, PANK3, PAPSS1, PARD6B, PCBD1, PCDH7, PCSK1N, PCYOX1, PCYT2, PDCD5, PDE5A, PDGFRA, PDHA1, PDHB, PDLIM1, PDLIM5, PDPN, PDS5A, PELI1, PELI2, PET117, PFDN5, PGLS, PGM1, PGRMC1, PHACTR2, PHACTR4, PHF3, PHIP, PIAS1, PIK3R5, PIKFYVE, PIN4, PITX2, PJA2, PKDCC, PKN2, PKP2, PLCE1, PLEKHA4, PLEKHA5, PLEKHJ1, PLOD1, PLPP1, PNISR, PNPT1, PODXL, POGZ, PPDPF, PPFIBP2, PPIC, PPP1R14A, PPP2R5A, PPP6R2, PRAP1, PRCP, PRDX1, PRDX3, PRKAB2, PRKCI, PRMT2, PROCR, PROM1, PRR13, PRRC2A, PRTG, PRXL2A, PSAP, PSME4, PTAR1, PTGR1, PTMS, PTPN9, PTPRA, PVR, PWWP2A, PXDN, PYCR1, PYGB, R3HDM2, RAB13, RAB15, RAB3B, RAB3IP, RABAC1, RAD50, RALGPS2, RANBP2, RAP1A, RASGEF1A, RBBP4, RBIS, RBM17, RBM3, RBM6, RBMX, RCBTB1, REEP6, RESF1, RFK, RGS5, RHOBTB3, RHOC, RHOF, RNASE1, RNASEH2B, RNF115, RNF125, RNF19A, RNF213, RNF216, RNPS1, ROBO1, ROCK1, RPA3, RPL26, RPL34, RPL36A, RPL39L, RPL7L1, RPS18, RPS21, RPS27, RPS27A, RPS28, RRAD, RRAS, RRAS2, RSF1, RSPO3, RSRP1, RTF1, RTN4, RUFY3, RYK, S100A1, S100A10, S100A13, S100A14, S100A16, S100A4, S100A6, S100PBP, SACM1L, SALL1, SALL4, SARAF, SAT2, SAV1, SCAF11, SCD, SCOC, SCRN1, SDC4, SDCCAG8, SDHC, SEC23A, SEMA6A, SENP5, SENP6, SEPHS2, SERINC5, SERPINB1, SERPINB6, SERPINE2, SERPINH1, SESN3, SETD2, SETD3, SETX, SFRP1, SGTB, SH3BGRL3, SH3D19, SH3PXD2A, SH3RF1, SHISA5, SHOC2, SHPRH, SIPA1L2, SIRAL2, SKA1, SKA2, SKIC3, SKIL, SLBP, SLC16A1, SLC25A13, SLC25A24, SLC25A44, SLC25A5, SLC2A3, SLC35A3, SLC39A14, SLC39A4, SLC44A1, SLC4A8, SLC66A2, SLC7A7, SLC7A8, SLC9D1, SLCO2A1, SLK, SLMAP, SMAD4, SMAD5, SMARCA1, SMARCD1, SMC3, SMC4, SMC5, SMG1, SMIM12, SNAPC3, SNRPF, SNRPN, SNX24, SNX6, SNX7, SOCS2, SOCS4, SON, SOX17, SOX4, SP5, SP8, SPARC, SPATS2, SPATS2L, SPDL1, SPECC1, SPINT2, SPRED1, SPRING1, SPTAN1, SPTBN1, SPTSSA, SRGAP1, SRI, SSBP3, SSX2IP, ST6GAL1, STAU2, STMN1, STRBP, STRN3, STX3, STXBP6, SUCLA2, SUGP2, SYAP1, SYCP3, SYNE1, SYNE3, SYT13, TAF1, TAGLN2, TAOK1, TAOK3, TASOR, TBC1D12, TBCA, TBL1XR1, TCEA1, TCEAL4, TCF7L1, TCOF1, TDRD7, TET1, TFPI, TIMM17B, TIPRL, TJP1, TJP2, TLCD4, TLK2, TLN1, TLN2, TMC7, TMCO1, TMED8, TMEM123, TMEM135, TMEM141, TMEM14B, TMEM160, TMEM165, TMEM245, TMEM256, TMEM37, TMEM41B, TMEM64, TMEM65, TMEM88, TMEM9, TMEM92, TMPO, TMSB10, TMSB4X, TMX4, TNFSF9, TNIK, TNNI3, TNNT1, TNRC6A, TOMM7, TOP2A, TPGS2, TPM2, TPM3, TPST2, TRABD2B, TRAK2, TRAPPC1, TRDN, TRIM44, TRIM71, TRIML2, TSLIG1, TSPAN13, TSPAN14, TSPAN3, TSTD1, TTC19, TTC3, TTC39B, TTN, TTR, TUBA1B, TUBA1C, TUBB2B, TUBB4A, TULP4, TXN, TXNDC12, TXNDC17, TXNIP, TXNRD1, UACA, UBAP2, UBASH3B, UBE2C, UBE2S, UBL5, UBR2, UBR4, UBXN2A, UBXN4, UGCG, UGDH, UPF3A, UQCC2, UQCC3, UQCRB, UQCRH, USP22, UTRN, UXT, VAMP8, VANGL1, VAT1, VBP1, VCAN, VCF2, VCL, VCX3B, VDAC1, VIL1, WASF3, WDR72, WDR82, WWC2, XPR1, YARS1, YEATS4, YIF1B, YTHDF1, ZC3HAV1, ZCCHC24, ZCRB1, ZDHHC9, ZFP36L2, ZFP42, ZFYVE9, ZHX1, ZMYM2, ZNF22, ZNF281, ZNF451, ZNF608, ZNF652, ZNF90
Column: 41467_2021_23758_MOESM5_ESM.xlsx-Hypoblast-Unnamed_7
Caption: embryo proper (cluster 1, 166 cells), the hypoblast, precursor of the yolk sac (cluster **2**)  Supplementary Data 2

Genes (768): AASDHPPT, ABCC5, ABRACL, ACAT2, ACO1, ACSL4, ACTN1, ACTR2, ADAP2, ADAR, ADH5, ADISSP, ADSL, ADSS2, AFG3L2, AGL, AHNAK, AIFM1, AIMP1, ANLN, ANP32A, ANP32B, ANP32E, ANXA11, ANXA7, AP1S1, APEX1, API5, APLP2, APRT, ARHGAP10, ARHGAP29, ARL2, ARL6IP4, ARLN, ARPC1A, ARPC1B, ARPC2, ARPC5, ASCC3, ASPM, ASXL1, ATF7IP2, ATP2B1, ATP6V0E1, ATRX, ATXN7L3B, B3GNT2, B4GALT4, BAG2, BAX, BAZ1B, BCAP31, BCLAF1, BEX4, BLMH, BLOC1S2, BLOC1S4, BOD1, BOD1L1, BOLA3, BPTF, BRD7, BRI3, BTF3, BUB1, C11orf58, C1GALT1C1, C1QBP, CAB39L, CALD1, CALM2, CAST, CAV1, CBX1, CCDC167, CCDC47, CCDC85B, CCKBR, CCNA2, CCNB1, CCNB2, CCND1, CCND3, CCNG1, CCNI, CCT2, CCT3, CCT4, CCT5, CCT6A, CD2AP, CD47, CD81, CDC123, CDC42, CDC42EP3, CDC50A, CDCA7, CDH1, CDK1, CDK4, CDKN1C, CEBPD, CENPE, CENPF, CHCHD10, CHCHD3, CHCHD7, CHD1, CHD4, CHORDC1, CHPT1, CHURC1, CIAO2B, CISD1, CKAP2, CLDN3, CLDN6, CLDN7, CLMP, CLNS1A, CLTC, CLU, CMTM6, CNDP2, CNIH4, CNN3, CNPY2, COA1, COA4, COA6, COLEC12, COMMD2, COMMD6, COMMD7, COPRS, COPS5, COX7A2, COXFA4, CRYBA2, CSTB, CTDSPL, CTNNAL1, CTNND1, CTSC, CTSV, CWC15, CYB5A, CYB5B, CYRIB, CYSTM1, DARS1, DBF4, DBI, DCAF13, DCTPP1, DCUN1D5, DDX17, DDX18, DDX52, DEGS1, DEK, DEPDC1, DFFA, DGUOK, DHX9, DIMT1, DLGAP5, DNAJB14, DNAJC19, DNAJC21, DNMT1, DPPA3, DRAM1, DSG2, DSP, DTWD1, DTYMK, DUSP14, DUT, DYNC1H1, DYNC1LI1, DYNLL1, DYNLT1, EBP, EBPL, ECHDC1, ECHS1, EEF1E1, EI24, EID1, EIF1AX, EIF2AK4, ELAVL1, ELOVL6, EMC6, EMC7, ENAH, ENY2, EPCAM, ERH, ERO1A, ERP29, ERVH48-1, ERVMER34-1, ESD, EXOSC3, EXOSC7, EXTL2, FABP5, FAM3C, FBXO22, FDFT1, FDPS, FKBP1A, FKBP3, FSAF1, FSTL1, FUBP1, FUCA2, FUNDC2, FUT8, FXR1, G3BP1, GADD45GIP1, GALNT1, GALNT11, GCC2, GCSH, GEMIN6, GGCT, GINM1, GJA5, GLDC, GLRX5, GMPS, GNB1, GNG5, GNL3L, GOLM1, GOT2, GPATCH4, GPN3, GREB1L, GRSF1, GTF2A2, GTF2H5, GTF3A, GTF3C1, GTF3C6, GTSE1, H1-1, H1-3, H1-4, H1-5, H2AC12, H2AZ1, H2AZ2, H4C3, HACD2, HACD3, HDDC2, HDGF, HDIP1, HEBP2, HELLS, HIF1A, HINT1, HMGB1, HMGB2, HMGB3, HMGN1, HMGN2, HMGN3, HMMR, HMOX2, HNRNPA1, HNRNPAB, HNRNPD, HNRNPF, HNRNPH3, HNRNPR, HSBP1, HSD17B12, HSPA2, HSPA4, HSPA8, HSPA9, HSPD1, HSPE1, HTATIP2, HTATSF1, HUWE1, IARS2, IFITM3, IGF2R, IGSF10, ILF2, ILF3, IMMT, IMP3, IPO5, IQGAP1, IRX2, ISOC1, ITGA6, ITGB1, IVNS1ABP, JAGN1, JAM3, JDP2, JTB, KHDRBS1, KIAA1217, KLHL23, KNSTRN, KRAS, KRR1, KRT19, KTN1, L1TD1, LAMA1, LAMB1, LAMC1, LAMTOR1, LAMTOR4, LAMTOR5, LAPTM4B, LARP1, LBR, LCP1, LDHA, LDHB, LEPROTL1, LGALS3, LIMA1, LIMS1, LMNB1, LRP1, LRP2, LRPAP1, LRRC58, LRRFIP1, LSM10, LSM14A, LSM2, LSM3, LSM5, LSM6, LSM7, LSM8, LYAR, LYRM4, M6PR, MACF1, MAD2L1, MAGOH, MALSU1, MAP4, MAP4K4, MAP7D3, MARCKSL1, MAZ, MCM3, MDH1, MDK, ME2, MED28, METAP2, METTL5, METTL8, MGST3, MICOS10, MIS18A, MIS18BP1, MKI67, MKKS, MOB1A, MORC4, MORF4L1, MPHOSPH8, MPLKIP, MPST, MPZL1, MRFAP1, MRGBP, MRPL11, MRPL13, MRPL18, MRPL19, MRPL21, MRPL22, MRPL27, MRPL3, MRPL33, MRPL36, MRPL40, MRPL41, MRPL42, MRPL43, MRPL47, MRPL50, MRPL51, MRPL52, MRPL9, MRPS16, MRPS18C, MRPS23, MRPS26, MRPS34, MRPS35, MRPS5, MRPS9, MRTO4, MSI2, MT-ATP6, MT-CO1, MT-CO2, MT-CO3, MT-CYB, MT-ND1, MT-ND2, MT-ND3, MT-ND4, MT-ND4L, MT-ND5, MT-ND6, MTDH, MXRA7, MYH10, MYO1B, MYO1E, MZT2A, MZT2B, NAE1, NAP1L1, NAP1L4, NASP, NDUFA1, NDUFA5, NDUFA8, NDUFAB1, NDUFB4, NDUFB5, NDUFC1, NDUFS5, NDUFS6, NDUFV2, NEDD8, NEK6, NENF, NET1, NHP2, NIFK, NKAP, NLRP2, NME1, NME4, NONO, NOP10, NOP14, NPM1, NPM3, NR6A1, NRIP1, NSD1, NUCKS1, NUCLEOLIN, NUDC, NUDCD2, NUP160, NUSAP1, OLA1, ORMDL1, OST4, PABPC4, PAGE4, PAICS, PAK1IP1, PAK2, PALLD, PARK7, PARP1, PBK, PCBP2, PCMT1, PDAP1, PDCD11, PDCD2, PDCD5, PDCD7, PDHA1, PEBP1, PEG10, PERP, PFDN4, PGK1, PGM1, PGRMC1, PHB1, PHB2, PHF20, PHF3, PHF6, PHPT1, PKN2, PLBD1, PNISR, PNN, PNP, PNPT1, POLR1F, POLR2I, POLR2J, POLR2J3, POLR3K, POMP, PPA1, PPARG, PPM1G, PPME1, PPP1CC, PPP1R14B, PPP2R3A, PPT1, PRDX2, PRDX3, PRKAR2A, PRKDC, PRMT1, PRPF40A, PRPF8, PRRC2B, PRXL2C, PSIP1, PSMA3, PSMB1, PSMB5, PSMD1, PSMG1, PTMA, PTN, PTPN11, PTTG1, PYGL, PYURF, RAB5C, RABEP1, RACGAP1, RAN, RANBP1, RASSF8, RBBP4, RBFA, RBIS, RBM17, RBM3, RBM8A, RBMX, RBMXL1, RBPJ, RBPMS, RCN2, REEP3, RGS16, RHOC, RNASEH1, RNF7, ROCK1, RP2, RPA3, RPL10, RPL22L1, RPL24, RPL26L1, RPL29, RPL36AL, RPL39L, RPLP1, RPS27L, RPS4X, RPSA, RRM1, RRP7A, RUVBL1, RWDD1, S100A10, S1PR2, SAC3D1, SARAF, SCAF11, SCAND1, SCO1, SDC4, SDCCAG8, SDHAF3, SEC11A, SERBP1, SETD3, SF3A3, SF3B6, SFN, SFPQ, SFT2D1, SFXN4, SGCB, SHISA5, SHTN1, SIL1, SKP2, SLBP, SLC16A1, SLC25A13, SLC25A3, SLC25A37, SLC25A5, SLC29A1, SLC2A3, SLC39A1, SLC52A2, SLC5A3, SLIRP, SLX9, SMARCA2, SMARCC1, SMARCD1, SMC1A, SMC2, SMC3, SMS, SNF8, SNRNP200, SNRNP40, SNRPB, SNRPB2, SNRPC, SNRPD1, SNRPD3, SNRPE, SNRPF, SNRPG, SNX3, SPINT2, SRI, SRM, SRP14, SRP9, SRPK1, SRRM2, SRSF10, SRSF3, SRSF7, SRSF9, SSB, SSBP1, STK25, STK26, STMN1, STOML2, STS, SUB1, SUGT1, SUMO1, SUMO2, SUPT16H, SUPT4H1, SVIP, SYNE1, SYPL1, TACC1, TAF15, TAF9, TAGLN2, TANC2, TBCA, TCEAL4, TCEAL8, TCF7L2, TCOF1, TENM3, TET1, TFAM, TFDP2, TFRC, TGOLN2, THOC3, TIGAR, TIMCC, TIMM10, TIMM13, TIMM8A, TIMMDC1, TIPRL, TJP1, TLN1, TM7SF3, TMA16, TMA7, TMED10, TMEM106C, TMEM14B, TMEM165, TMEM256, TMEM50A, TMSB10, TMSB4X, TMX1, TNKS2, TOMM22, TOMM40, TOMM7, TOP2A, TPM1, TPM2, TPR, TPX2, TRAP1, TRIAP1, TUBA1B, TUBA1C, TUBB, TUBB6, TXN, TXN2, TXNDC17, TXNL4A, TYMS, TYW3, U2SURP, UBAC1, UBE2E1, UBE2E2, UBE2E3, UBE2S, UBXN4, UCHL5, UCP2, UQCC2, UQCR10, UQCR11, UQCRB, UQCRC2, UQCRFS1, UQCRH, VAMP8, VBP1, VCL, VDAC1, VDAC3, VGLL1, VGLL4, VKORC1, VMA21, VPS13C, WLS, WNT6, XPC, XRCC5, XRCC6, XRN2, YBX1, YBX3, YES1, YWHAH, ZC3H13, ZCRB1, ZNF593
Column: 41467_2021_23758_MOESM5_ESM.xlsx-Cytotrophoblast-Supplementary_Data_2_sheet3_4; 41467_2021_23758_MOESM5_ESM.xlsx-Cytotrophoblast-Unnamed_7
Caption: embryo proper (cluster 1, 166 cells), the hypoblast, precursor of the yolk sac (cluster **2**)  Supplementary Data 2

Genes (251): AADAT, ABHD5, ABTB2, AFF1, AKAP17A, ALAS1, ANXA1, ARF1, ARF4, ARHGAP18, ARL4C, ATF3, ATF4, ATOSA, ATP1B1, AXIN2, AZIN1, BHLHE40, BNIP3, BRD4, BTG1, C1orf21, CBLB, CBX3, CBX4, CCNE1, CD274, CD55, CDC37, CDYL, CEBPB, CGA, CGB2, CGB5, CGB7, CGB8, CHAC1, CLIC3, COBLL1, COPE, CPM, CRIP2, CSNK1A1, CYP11A1, CYP19A1, CYRIA, DACT2, DCAF12, DDIT3, DDIT4, DEDD2, DNAJA1, DNAJB9, DNAJC3, DRC10, DUSP5, DUSP8, EDF1, EEIG1, EHD1, EIF1, EIF2AK1, EIF2B2, EIF4G2, EPB41L3, EPS8L1, ERVFRD-1, ERVV-1, ERVV-2, ERVW-1, ESRRG, ETF1, EZR, FADS3, FAM107B, FBXO32, FDX1, FHDC1, FNDC3A, FOXO6, FTH1, FTL, GADD45B, GADD45G, GALNT2, GATA2, GATA3, GNL3, GOLGA7, GPT2, GSK3B, HAPSTR1, HDLBP, HERPUD1, HMG20B, HMOX1, HOPX, HPCAL1, HSD17B1, HSD3B1, HSPA1B, HSPA5, HSPB1, HSPB8, HTRA4, IER2, IER3, IER5L, IFRD1, INSL4, IRF7, KAZN, KHK, KIF21A, KIF2A, KLF10, KRT18, KRT23, KRT8, KYNU, LARP1B, LGALS13, LGALS16, LHB, LMNA, LURAP1L, LYN, LYPD3, MAFK, MAN1A2, MAOA, MAP1LC3B, MAP3K8, MBD3, MBNL2, MED13, METRNL, MFSD12, MGAT4A, MICALL2, MIDN, MKNK2, MLLT1, MPP1, MUC15, NCOA3, NEURL1, NFKBIA, NIBAN2, NR2F6, NRBF2, NUCB2, NUPR1, NUS1, OTUB2, OVOL1, P4HB, PABPC1, PACSIN2, PAIP2B, PDIA3, PDLIM2, PGF, PGRMC2, PHKG2, PHLDB3, PHOSPHO1, PITX1, PLEKHB2, PLEKHF1, PLIN2, PPM1B, PPM1N, PPP1CB, PRKCZ, PRR5, PRR9, PSG3, PSG4, PSG9, PTP4A2, PTPN21, PWWP2B, QKI, RAB11A, RAB11FIP1, RAB2A, RAI14, RAP1B, RDX, RHEB, RHOA, RHOBTB1, RPL13A, RPS4Y1, RPS6KA5, RRM2, RUVBL2, RYBP, S100P, SBSN, SDC1, SDCBP, SDF2L1, SEC61B, SERP1, SESTD1, SGK1, SH3BP5, SIAH1, SIAH2, SIN3B, SLC19A1, SLC40A1, SLC43A2, SLCO4A1, SMIM13, SP6, SPCS3, SSR3, STK40, SYDE1, TBX3, TDRP, TFAP2C, TIPARP, TMOD1, TNFAIP2, TNFRSF1B, TNPO1, TOP1, TPT1, TREM1, TREML2, TRIM13, TRPV2, TYRO3, UBALD2, UBAP1, UBE2D3, UBE2G1, VEGFA, XAGE2, XBP1, YTHDF2, YWHAZ, ZBTB7A, ZC3H11A, ZFAND2A, ZFAND5, ZNF114
Column: 41467_2021_23758_MOESM5_ESM.xlsx-Syncytiotrophoblast-Supplementary_Data_2_sheet4_4; 41467_2021_23758_MOESM5_ESM.xlsx-Syncytiotrophoblast-Unnamed_7
Caption: embryo proper (cluster 1, 166 cells), the hypoblast, precursor of the yolk sac (cluster **2**)  Supplementary Data 2

Genes (58): ATF4, BHLHE40, CDX2, CEBPB, CEBPD, CEBPG, DDIT3, E2F1, E2F7, ESRRA, FOXA2, FOXA3, FOXO1, FOXP1, GABPA, GABPB1, GATA2, GATA4, GATA6, GTF2F1, HMGA1, HMGA2, HNF1B, HNF4A, HOXC6, JUN, JUNB, KDM2B, LHX1, MAFK, MAX, MIXL1, MSX2, NFE2L2, NFIL3, PATZ1, PITX1, POU2F1, POU5F1, PRRX2, RCOR1, RELA, RFXANK, SMAD3, SOX21, SOX4, SP1, SREBF2, TCF7L1, TEAD2, TEAD4, TFAP2A, TFAP2C, TFDP2, THAP11, YBX1, ZBTB7A, ZC3H11A
Column: 41467_2021_23758_MOESM12_ESM.xlsx-Extended_Data_Table_9-Supplementary_Data_9; 41467_2021_23758_MOESM12_ESM.xlsx-Extended_Data_Table_9-Unnamed_8
Caption: Supplementary Data 9

Genes (23): FGF1, FGF10, FGF16, FGF17, FGF18, FGF19, FGF2, FGF20, FGF21, FGF22, FGF23, FGF3, FGF4, FGF5, FGF6, FGF7, FGF8, FGF9, FGFR1, FGFR2, FGFR3, FGFR4, FGFRL1
Column: 41467_2021_23758_MOESM8_ESM.xlsx-Sheet1-Supplementary_Data_5; 41467_2021_23758_MOESM8_ESM.xlsx-Sheet1-Unnamed_6
Caption: Supplementary Data 5

Genes (145): ADD3, AHNAK, AKAP12, ALDH1A1, ANXA1, ANXA3, ANXA5, APELA, APOA4, APOE, ARHGAP5, ARL4D, ASPH, ATP1B1, CALM1, CAPN6, CAPZB, CCKBR, CCNE1, CCR7, CDKN1C, CEACAM6, CEBPB, CER1, CFLAR, CGA, CLIP1, COX20, CRABP2, CRIPTO, CXADR, CXCR4, CYP11A1, DCPH1, DNAJA1, DST, EEF2, EIF1, ENC1, EOMES, FABP5, FAM107B, FGB, FRZB, FST, FZD5, GAPDH, GATA2, GATA3, GCM1, GCNT1, GJA1, GPX2, GSC, HAS2, HMGCR, HPGD, HSD3B1, IL6R, IRX4, JUN, KRT18, KRT23, KRT8, LAMA1, LAMB1, LAMC1, LAPTM4B, LCP1, LDHA, LEFTY1, LEFTY2, LGALS16, LGR5, LHX1, LRIG3, LY6E, MAGEA11, MARCKS, MDK, MGST2, MRPL22, MT-CO2, MT-CYB, MT1E, MT1G, MT1X, MT2A, MYL12B, MYL4, MYO9A, NID2, NODAL, NUCB2, OTUD6A, OTX2, PABPC1, PACSIN2, PAPOLA, PDIA3, PGF, PIK3R5, PLCG2, PLSCR2, PNPT1, PRAP1, PRR9, RAB15, RAB3B, RALBP1, RBM8A, RHOBTB3, RNASE1, RPL27A, RPS20, RPS27L, RRAD, RSPO3, S100A6, SDF2L1, SEMA6A, SERINC5, SERP1, SFRP1, SLC2A3, SLC35A3, SLCO4A1, SOX4, SP6, SPARC, SPTBN1, TFAP2C, TFF1, TFPI, TMEM123, TMEM14B, TOMM20, TOP1, TRDN, TSLIG1, UACA, UGCG, UTRN, XAGE2, YWHAZ
Column: 41467_2021_23758_MOESM11_ESM.xlsx-hypoblast_cluster_markers_top50-Unnamed_7
Caption: sub-clusters 0-2. Most enriched genes expressed in each sub-cluster are reported in Supplementary Data **8**  Supplementary Data 8

Paper: PMC8211662 (part 2 of 2)
